Paper: PMC11313010
Source: Rummagene, which extracts columns of genes from supplementary tables. Genes are given as human symbols even where the study used another organism, and not in the table's order.

Column: ijms-25-08445.nxml-Table_2-Gene
Genes (5): IL13 IL13RA1 IL13RA2 IL4 IL4R
